Paper: PMC8480984 (part 1 of 7)
Gene lists read by software from the paper's tables and supplementary files (Rummagene). Names were converted to human gene symbols, whatever the organism studied; row order is not kept.

Column: elife-68457-fig1-data1.xlsx-scRNAseq_data-Unnamed_7
Caption: macrophages Alf1(Iba1), and connective tissue cells (Col1a1) (Figure 1F, Figure 1—figure supplement 1D and **Figure 1—source data 1**)  Source files for scRNAseq analysis; top DEG for cell clustering and cluster counts
Genes (10): CLDN19, FAM178B, IL17B, KCNK1, MLIP, NCMAP, OTOP1, PMP2, PRX, SLC36A2

Column: elife-68457-fig1-data1.xlsx-scRNAseq_data-Unnamed_9
Genes (10): ACTA2, FBXL22, KCNA5, MAP3K7CL, MYH11, NTF3, PLN, TAGLN, TCF15, TESC

Column: elife-68457-fig1-data2.xlsx-NAI_ligand-receptor_pairs-gene_a; elife-68457-fig1-data2.xlsx-SCI_ligand-receptor_pairs-gene_a
Caption: ligand-receptor expression in the different cell types for every injury condition using CellPhoneDB repository (**Figure 1—source data 2**)  Significant ligand-receptor interactions (p-value < 0.05)
Genes (357): ACKR1, ACKR2, ACKR3, ADCYAP1, ADIPOQ, ADORA1, ADORA2A, ADORA2B, ADORA3, ADRB2, AGRP, AGT, ALOX5, ANGPT2, ANXA1, APLNR, APP, ARTN, ASGR2, AXL, BDNF, BMP2, BMP7, BTC, BTLA, C3, C5, C5AR1, CADM1, CADM3, CCK, CCL1, CCL11, CCL19, CCL2, CCL22, CCL24, CCL25, CCL4, CCL5, CCN6, CCR1, CCR10, CCR2, CCR3, CCR4, CCR7, CCRL2, CD160, CD200, CD27, CD28, CD40, CD40LG, CD44, CD46, CD48, CD6, CD70, CD72, CD74, CD80, CDH1, CEACAM1, CER1, CGA, CMKLR1, CMKLR2, CNR2, COL10A1, COL11A1, COL11A2, COL12A1, COL13A1, COL14A1, COL15A1, COL16A1, COL18A1, COL19A1, COL1A1, COL1A2, COL20A1, COL22A1, COL24A1, COL26A1, COL27A1, COL28A1, COL2A1, COL3A1, COL4A1, COL4A2, COL4A3, COL4A4, COL4A5, COL4A6, COL5A1, COL5A2, COL5A3, COL6A1, COL6A2, COL6A3, COL6A5, COL6A6, COL7A1, COL8A1, COL8A2, COL9A1, COL9A2, COL9A3, COPA, CORT, CRH, CRHR2, CRLF2, CRTAM, CSF1, CSF1R, CSF2, CSPG4, CTLA4, CX3CR1, CXADR, CXCL10, CXCL12, CXCL13, CXCL17, CXCR3, CXCR6, DLK1, DLL1, DLL3, DLL4, DPP4, EDN2, EFNA1, EFNA2, EFNA3, EFNA4, EFNA5, EFNB2, EGFR, EPHA1, EPHA2, EPHA3, EPHA4, EPHA8, EPHB1, EPHB2, EPHB3, EPHB4, EPHB6, EPO, ERBB3, ERBB4, ESAM, F10, F11R, F2, FBN1, FFAR2, FGF1, FGF10, FGF17, FGF18, FGF2, FGF3, FGF4, FGF5, FGF7, FGFR1, FGFR2, FGFR3, FGFR4, FLT1, FLT4, FN1, FPR2, FZD6, FZD7, FZD9, GAL, GALR2, GAST, GDF11, GDF9, GDNF, GHRH, GLRA2, GP1BA, GPHA2, GPR19, GPR25, GPR37, GPR37L1, GPR75, GRIN2A, GRIN2B, GRIN2D, GRN, GRP, GUCY2C, HCRT, HGF, ICAM1, ICAM2, ICAM4, IFNB1, IFNG, IFNK, IGF1, IGF2, IL13, IL15, IL16, IL1B, IL4, IL6, INHA, INSL3, JAG1, JAM2, JAM3, KDR, KLRG2, KNG1, L1CAM, LAIR1, LAMA3, LAMC1, LAMP1, LEFTY1, LGR4, LGR5, LRP5, LRP6, LTA, LTBR, MDK, MERTK, MET, MIF, MMP2, MST1, MSTN, NAMPT, NCAM1, NGF, NGFR, NMU, NOTCH1, NOTCH2, NOTCH3, NOTCH4, NPR1, NPR2, NPR3, NPS, NRG2, NRG3, NRP1, NRP2, NRTN, NTF3, NTRK1, NTSR1, OMD, OXT, PDCD1, PDGFA, PDGFB, PDGFRA, PDGFRB, PECAM1, PF4, PLAUR, PLD2, PLXNB1, PLXNB2, PLXNC1, POMC, PPY, PROKR1, PROKR2, PROS1, PTH, PTHLH, PTN, PTPRC, PYY, QRFP, RLN1, RSPO1, RSPO2, RSPO3, RSPO4, RXFP3, SAA1, SCGB3A1, SELE, SELL, SELP, SEMA3E, SEMA4A, SEMA5A, SEMA7A, SIRPA, SPN, SPP1, SSTR1, SSTR4, TEK, TFF1, TFRC, TG, TGFB1, TGFB2, TGFB3, THBS1, THPO, THY1, TIMP1, TNC, TNF, TNFRSF11B, TNFRSF13B, TNFRSF13C, TNFRSF17, TNFRSF1A, TNFRSF1B, TNFRSF8, TNFSF10, TNFSF11, TNFSF12, TNFSF13, TNFSF14, TNFSF15, TNFSF18, TNFSF4, TRH, TSLP, TTR, TYRO3, UCN, VCAM1, VEGFA, VGF, VTN, VWF, WNT1, WNT2, WNT2B, WNT3, WNT4, WNT5A, WNT7A, WNT7B, XCR1

Column: elife-68457-fig1-data2.xlsx-NAI_ligand-receptor_pairs-gene_b
Caption: ligand-receptor expression in the different cell types for every injury condition using CellPhoneDB repository (**Figure 1—source data 2**)  Significant ligand-receptor interactions (p-value < 0.05)
Genes (343): ACKR1, ACKR4, ADCYAP1R1, ADIPOQ, ADRB2, AGER, AGTR2, AIMP1, ALB, ALCAM, ALK, ALOX5AP, AMH, ANGPT1, ANGPT4, ANTXR1, APLN, APP, AREG, ARF1, ASGR1, AXL, BDKRB1, BDNF, BMP15, BMP2, BMP3, BMP4, BMP5, BMP6, BMP7, BMP8A, BMPR1A, BTC, C3AR1, C5AR1, C5AR2, CADM1, CADM4, CAMP, CCKAR, CCKBR, CCL11, CCL13, CCL17, CCL19, CCL2, CCL28, CCL4, CCL5, CCR1, CCR10, CCR2, CCR3, CCR4, CCR5, CCR8, CCR9, CD177, CD200R1, CD209, CD22, CD244, CD274, CD34, CD36, CD38, CD40LG, CD44, CD47, CD70, CD80, CD83, CD86, CELSR2, CELSR3, CKLF, CLCF1, CNR2, CNTF, COPA, CRHR2, CRIPTO, CSF1, CSF1R, CSF2, CX3CL1, CXCL12, CXCL16, CXCR3, CXCR4, CXCR5, DAG1, DDR1, DLK1, DLL3, DLL4, DPP4, EDNRA, EFNA3, EFNA4, EFNA5, EFNB1, EFNB2, EFNB3, EGF, ENHO, ENTPD1, EPGN, EPHA1, EPHA2, EPHA3, EPHA4, EPHA5, EPHA6, EPHA7, EPHA8, EPHB1, EPHB2, EPHB3, EPHB4, EPOR, ERBB3, ERBB4, ESAM, F11R, F2, FAM3B, FAM3C, FAS, FGF3, FGF5, FGF7, FGF9, FGFR1, FGFR2, FGFR3, FGFR4, FGFRL1, FLT1, FLT4, FPR1, FPR2, FZD1, FZD10, FZD2, FZD3, FZD4, FZD5, FZD8, GAL, GALR1, GAS6, GDF10, GDF11, GDF3, GDF5, GDNF, GHRHR, GLG1, GPR151, GPR35, GPRC5B, GPRC5D, GRIN2B, GRIN2C, GRN, GRPR, GUCA2B, HBEGF, HCRTR1, HCRTR2, HGF, HRH1, ICOS, IDE, IGF1R, IGF2R, IL10, IL13RA2, IL15, IL15RA, IL16, IL17C, IL17F, IL18, IL19, IL1A, IL1B, IL1RN, IL2, IL21, IL24, IL25, IL33, IL34, IL7, INHBA, INHBB, INSL3, INSL5, ITGAL, JAG1, JAG2, JAM3, KDR, KL, KLRG1, L1CAM, LDLR, LGR4, LGR6, LHCGR, LIF, LILRB4, LRP1, LTB, LTBR, MC1R, MC2R, MC5R, MIF, MPL, MRC1, MRC2, MST1R, MSTN, NAMPT, NCAM1, NGFR, NMUR1, NOTCH1, NOTCH2, NOTCH3, NOTCH4, NPPC, NPSR1, NPY1R, NPY2R, NPY5R, NRG4, NTF3, NTRK1, NTRK2, NTRK3, NTS, OSM, OSTN, OXTR, P2RY6, PDCD1LG2, PDGFC, PDGFD, PDGFRA, PDGFRB, PGF, PLXNB3, PLXND1, PROK2, PROKR2, PSAP, PTGER4, PTH1R, PTN, PTPRK, PTPRR, PTPRS, PTPRZ1, QRFPR, RARRES2, RETN, RIPK1, ROR1, ROR2, RPS19, RSPO1, RSPO2, RSPO3, RSPO4, RXFP1, RXFP2, RYK, SCGB3A1, SELE, SELPLG, SEMA3A, SEMA3C, SEMA3F, SEMA4C, SEMA4D, SEMA4G, SEMA6D, SEMA7A, SIGLEC1, SIRPA, SLAMF1, SLC7A1, SMO, SORL1, SORT1, SPN, SST, SSTR1, SSTR4, TEK, TGFA, TGFB1, TGFBR3, TMEM219, TNF, TNFRSF11A, TNFRSF12A, TNFRSF14, TNFRSF17, TNFRSF18, TNFRSF1A, TNFRSF1B, TNFRSF25, TNFRSF4, TNFSF10, TNFSF11, TNFSF13, TNFSF13B, TNFSF8, TRHR, TYRO3, UCN2, VEGFA, VEGFB, VEGFC, VIPR1, VIPR2, VWF, WNT1, WNT11, WNT2, WNT3, WNT4, WNT5A, WNT5B, WNT7A, XCL1, XPR1

Column: elife-68457-fig1-data2.xlsx-SCI_ligand-receptor_pairs-gene_b
Caption: ligand-receptor expression in the different cell types for every injury condition using CellPhoneDB repository (**Figure 1—source data 2**)  Significant ligand-receptor interactions (p-value < 0.05)
Genes (344): ACKR1, ACKR4, ADCYAP1R1, ADIPOQ, ADRB2, AGER, AGTR2, AIMP1, ALB, ALCAM, ALK, ALOX5AP, AMH, ANGPT1, ANGPT4, ANTXR1, APLN, APP, AREG, ARF1, ASGR1, AXL, BDKRB1, BDNF, BMP15, BMP2, BMP3, BMP4, BMP5, BMP6, BMP7, BMP8A, BMPR1A, BTC, C3AR1, C5AR1, C5AR2, CADM1, CADM4, CAMP, CCKAR, CCKBR, CCL11, CCL13, CCL17, CCL19, CCL2, CCL28, CCL4, CCL5, CCR1, CCR10, CCR2, CCR3, CCR4, CCR5, CCR8, CCR9, CD177, CD200R1, CD209, CD22, CD244, CD274, CD34, CD36, CD38, CD40LG, CD44, CD47, CD70, CD80, CD83, CD86, CELSR2, CELSR3, CKLF, CLCF1, CNR2, CNTF, COPA, CRHR2, CRIPTO, CSF1, CSF1R, CSF2, CX3CL1, CXCL12, CXCL16, CXCR3, CXCR4, CXCR5, DAG1, DDR1, DLK1, DLL3, DLL4, DPP4, EDNRA, EFNA3, EFNA4, EFNA5, EFNB1, EFNB2, EFNB3, EGF, ENHO, ENTPD1, EPGN, EPHA1, EPHA2, EPHA3, EPHA4, EPHA5, EPHA6, EPHA7, EPHA8, EPHB1, EPHB2, EPHB3, EPHB4, EPOR, ERBB3, ERBB4, ESAM, F11R, F2, FAM3B, FAM3C, FAS, FGF3, FGF5, FGF7, FGF9, FGFR1, FGFR2, FGFR3, FGFR4, FGFRL1, FLT1, FLT4, FPR1, FPR2, FZD1, FZD10, FZD2, FZD3, FZD4, FZD5, FZD8, GAL, GALR1, GAS6, GDF10, GDF11, GDF3, GDF5, GDNF, GHRHR, GLG1, GPR151, GPR35, GPRC5B, GPRC5D, GRIN2B, GRIN2C, GRN, GRPR, GUCA2B, HBEGF, HCRTR1, HCRTR2, HGF, HRH1, ICOS, IDE, IGF1R, IGF2R, IL10, IL13RA2, IL15, IL15RA, IL16, IL17C, IL17F, IL18, IL19, IL1A, IL1B, IL1RN, IL2, IL21, IL24, IL25, IL33, IL34, IL7, INHBA, INHBB, INSL3, INSL5, ITGAL, JAG1, JAG2, JAM3, KDR, KL, KLRG1, L1CAM, LDLR, LGR4, LGR6, LHCGR, LIF, LILRB4, LRP1, LTB, LTBR, MARCO, MC1R, MC2R, MC5R, MIF, MPL, MRC1, MRC2, MST1R, MSTN, NAMPT, NCAM1, NGFR, NMUR1, NOTCH1, NOTCH2, NOTCH3, NOTCH4, NPPC, NPSR1, NPY1R, NPY2R, NPY5R, NRG4, NTF3, NTRK1, NTRK2, NTRK3, NTS, OSM, OSTN, OXTR, P2RY6, PDCD1LG2, PDGFC, PDGFD, PDGFRA, PDGFRB, PGF, PLXNB3, PLXND1, PROK2, PROKR2, PSAP, PTGER4, PTH1R, PTN, PTPRK, PTPRR, PTPRS, PTPRZ1, QRFPR, RARRES2, RETN, RIPK1, ROR1, ROR2, RPS19, RSPO1, RSPO2, RSPO3, RSPO4, RXFP1, RXFP2, RYK, SCGB3A1, SELE, SELPLG, SEMA3A, SEMA3C, SEMA3F, SEMA4C, SEMA4D, SEMA4G, SEMA6D, SEMA7A, SIGLEC1, SIRPA, SLAMF1, SLC7A1, SMO, SORL1, SORT1, SPN, SST, SSTR1, SSTR4, TEK, TGFA, TGFB1, TGFBR3, TMEM219, TNF, TNFRSF11A, TNFRSF12A, TNFRSF14, TNFRSF17, TNFRSF18, TNFRSF1A, TNFRSF1B, TNFRSF25, TNFRSF4, TNFSF10, TNFSF11, TNFSF13, TNFSF13B, TNFSF8, TRHR, TYRO3, UCN2, VEGFA, VEGFB, VEGFC, VIPR1, VIPR2, VWF, WNT1, WNT11, WNT2, WNT3, WNT4, WNT5A, WNT5B, WNT7A, XCL1, XPR1

Column: elife-68457-fig1-data2.xlsx-DRC_ligand-receptor_pairs-gene_a
Caption: ligand-receptor expression in the different cell types for every injury condition using CellPhoneDB repository (**Figure 1—source data 2**)  Significant ligand-receptor interactions (p-value < 0.05)
Genes (364): ACE2, ACKR1, ACKR2, ACKR3, ADCYAP1, ADIPOQ, ADORA1, ADORA2A, ADORA2B, ADORA3, ADRB2, AGRP, AGT, ALOX5, ANGPT2, ANXA1, APLNR, APP, ARTN, ASGR2, AVP, AXL, BDNF, BMP2, BMP7, BTC, BTLA, C3, C5, C5AR1, CADM1, CADM3, CCK, CCL1, CCL11, CCL19, CCL2, CCL22, CCL24, CCL25, CCL4, CCL5, CCN6, CCR1, CCR10, CCR2, CCR3, CCR4, CCR7, CCRL2, CD160, CD200, CD27, CD28, CD40, CD40LG, CD44, CD46, CD48, CD6, CD70, CD72, CD74, CD80, CDH1, CEACAM1, CER1, CGA, CHRNA7, CMKLR1, CNR2, COL10A1, COL11A1, COL11A2, COL12A1, COL13A1, COL14A1, COL15A1, COL16A1, COL18A1, COL19A1, COL1A1, COL1A2, COL20A1, COL22A1, COL24A1, COL26A1, COL27A1, COL28A1, COL2A1, COL3A1, COL4A1, COL4A2, COL4A3, COL4A4, COL4A5, COL4A6, COL5A1, COL5A2, COL5A3, COL6A1, COL6A2, COL6A3, COL6A5, COL6A6, COL7A1, COL8A1, COL8A2, COL9A1, COL9A2, COL9A3, COPA, CRH, CRHR2, CRLF2, CRTAM, CSF1, CSF1R, CSF2, CSF3, CSPG4, CTLA4, CX3CR1, CXADR, CXCL10, CXCL12, CXCL13, CXCR3, CXCR6, DLK1, DLL1, DLL3, DLL4, DPP4, DSC2, DSG2, EDN2, EFNA1, EFNA2, EFNA3, EFNA4, EFNA5, EFNB2, EGFR, EPHA1, EPHA2, EPHA3, EPHA4, EPHA8, EPHB1, EPHB2, EPHB3, EPHB4, EPHB6, ERBB3, ERBB4, EREG, ESAM, F10, F11R, F2, FBN1, FFAR2, FGF1, FGF10, FGF17, FGF18, FGF2, FGF3, FGF4, FGF5, FGF7, FGFR1, FGFR2, FGFR3, FGFR4, FLT1, FLT4, FN1, FPR2, FZD6, FZD7, FZD9, GAL, GALR1, GALR2, GAST, GDF11, GDF9, GDNF, GHRH, GHSR, GLRA2, GNRH1, GPHA2, GPR19, GPR25, GPR37, GPR37L1, GPR75, GRIN2A, GRIN2B, GRIN2D, GRN, GRP, GUCY2C, HGF, IAPP, ICAM1, ICAM2, ICAM4, IFNB1, IFNG, IFNK, IGF1, IGF2, IL13, IL15, IL16, IL1B, IL4, IL6, INHA, INSL3, JAG1, JAM2, JAM3, KDR, KLRG2, KNG1, L1CAM, LAIR1, LAMA3, LAMC1, LAMP1, LEFTY1, LGR4, LGR5, LHB, LRP5, LRP6, LTA, LTBR, MDK, MERTK, MET, MIF, MMP2, MST1, MSTN, NAMPT, NCAM1, NGF, NGFR, NOTCH1, NOTCH2, NOTCH3, NOTCH4, NPPA, NPR1, NPR2, NPR3, NPS, NRG2, NRG3, NRP1, NRP2, NRTN, NTF3, NTRK1, NTSR1, OMD, OXT, PDCD1, PDGFA, PDGFB, PDGFRA, PDGFRB, PECAM1, PF4, PLAUR, PLD2, PLXNB1, PLXNB2, PLXNC1, POMC, PPY, PROS1, PSPN, PTGER3, PTGIR, PTH, PTHLH, PTN, PTPRC, QRFP, RLN1, RLN3, RSPO1, RSPO2, RSPO3, RSPO4, RXFP2, RXFP3, SAA1, SCGB3A1, SELE, SELL, SELP, SEMA3E, SEMA4A, SEMA5A, SEMA7A, SIRPA, SPN, SPP1, SSTR1, SSTR4, TBXA2R, TEK, TFRC, TG, TGFB1, TGFB2, TGFB3, THBS1, THPO, THY1, TIMP1, TNC, TNF, TNFRSF11B, TNFRSF13B, TNFRSF13C, TNFRSF17, TNFRSF1A, TNFRSF1B, TNFRSF8, TNFSF10, TNFSF11, TNFSF12, TNFSF13, TNFSF14, TNFSF15, TNFSF18, TNFSF4, TSLP, TTR, TYRO3, UCN, UTS2B, VCAM1, VEGFA, VGF, VTN, VWF, WNT2, WNT2B, WNT3, WNT4, WNT5A, WNT7A, WNT7B, XCR1

Column: elife-68457-fig1-data2.xlsx-DRC_ligand-receptor_pairs-gene_b
Caption: ligand-receptor expression in the different cell types for every injury condition using CellPhoneDB repository (**Figure 1—source data 2**)  Significant ligand-receptor interactions (p-value < 0.05)
Genes (344): ACKR1, ACKR4, ADCYAP1R1, ADIPOQ, ADRB2, AGER, AGTR2, AIMP1, ALB, ALCAM, ALOX5AP, AMH, ANGPT1, ANGPT4, ANTXR1, APLN, APP, AREG, ARF1, ASGR1, AVPR1A, AXL, BDKRB1, BDNF, BMP15, BMP2, BMP3, BMP4, BMP5, BMP6, BMP7, BMP8A, BMPR1A, BTC, C3AR1, C5AR1, C5AR2, CADM1, CADM4, CAMP, CCKAR, CCKBR, CCL11, CCL13, CCL17, CCL19, CCL2, CCL28, CCL4, CCL5, CCR1, CCR10, CCR2, CCR3, CCR4, CCR5, CCR8, CCR9, CD177, CD200R1, CD209, CD22, CD244, CD274, CD34, CD38, CD40LG, CD44, CD47, CD70, CD80, CD83, CD86, CELSR2, CELSR3, CKLF, CLCF1, CNR2, CNTF, COPA, CRHR2, CRIPTO, CSF1, CSF1R, CSF2, CSF3, CSF3R, CX3CL1, CXCL12, CXCL16, CXCR3, CXCR4, CXCR5, DAG1, DDR1, DLK1, DLL3, DLL4, DPP4, DSC3, DSG2, EDNRA, EFNA3, EFNA4, EFNA5, EFNB1, EFNB2, EFNB3, EGF, EGFR, ENHO, ENTPD1, EPGN, EPHA1, EPHA2, EPHA3, EPHA4, EPHA5, EPHA6, EPHA7, EPHA8, EPHB1, EPHB2, EPHB3, EPHB4, ERBB3, ERBB4, ESAM, F11R, FAM3B, FAM3C, FAS, FGF23, FGF3, FGF5, FGF7, FGF9, FGFR1, FGFR2, FGFR3, FGFR4, FGFRL1, FLT1, FLT4, FPR1, FPR2, FZD1, FZD10, FZD2, FZD3, FZD4, FZD5, FZD8, GAL, GALP, GALR1, GAS6, GDF10, GDF11, GDF3, GDF5, GDF6, GDNF, GHRL, GLG1, GNRHR, GPR151, GPR152, GPRC5B, GRIN2B, GRIN2C, GRN, GRPR, GUCA2A, HBEGF, HGF, HRH1, ICOS, IDE, IGF1R, IGF2R, IL10, IL13RA2, IL15, IL15RA, IL16, IL18, IL19, IL1A, IL1B, IL1RN, IL2, IL21, IL25, IL33, IL34, IL38, IL7, INHBA, INHBB, INSL3, INSL5, ITGAL, JAG1, JAG2, JAM3, KDR, KL, KLRG1, L1CAM, LDLR, LGR4, LGR6, LHCGR, LIF, LILRB4, LRP1, LTB, LTBR, MARCO, MC2R, MC5R, MIF, MPL, MRC1, MRC2, MST1R, MSTN, NAMPT, NCAM1, NGFR, NODAL, NOTCH1, NOTCH2, NOTCH3, NOTCH4, NPPC, NPR1, NPR2, NPR3, NPSR1, NPY5R, NRG4, NTF3, NTRK1, NTRK2, NTRK3, NTS, OSM, OSTN, OXTR, P2RY6, PDCD1LG2, PDGFC, PDGFD, PDGFRA, PDGFRB, PGF, PLXNB3, PLXND1, PROKR2, PSAP, PTGER4, PTH1R, PTH2R, PTN, PTPRK, PTPRR, PTPRS, PTPRZ1, QRFPR, RARRES2, RETN, RIPK1, RLN3, ROR1, ROR2, RPS19, RSPO1, RSPO2, RSPO3, RSPO4, RXFP1, RXFP2, RXFP3, SCGB3A1, SCTR, SELE, SELPLG, SEMA3A, SEMA3C, SEMA3F, SEMA4C, SEMA4D, SEMA4G, SEMA6D, SEMA7A, SIGLEC1, SIRPA, SLAMF1, SLC7A1, SLURP1, SMO, SORL1, SORT1, SPN, SST, TEK, TGFA, TGFB1, TGFBR3, TMEM219, TNF, TNFRSF11A, TNFRSF12A, TNFRSF14, TNFRSF17, TNFRSF18, TNFRSF1A, TNFRSF1B, TNFRSF25, TNFRSF4, TNFSF10, TNFSF11, TNFSF13, TNFSF13B, TNFSF8, TYRO3, UCN2, UTS2R, VEGFA, VEGFB, VEGFC, VIPR1, VIPR2, WNT11, WNT2, WNT3, WNT4, WNT5A, WNT5B, WNT7A, XCL1, XPR1

Column: elife-68457-fig1-data2.xlsx-SNC_ligand-receptor_pairs-gene_a
Caption: ligand-receptor expression in the different cell types for every injury condition using CellPhoneDB repository (**Figure 1—source data 2**)  Significant ligand-receptor interactions (p-value < 0.05)
Genes (347): ACKR1, ACKR2, ACKR3, ADCYAP1, ADIPOQ, ADORA1, ADORA2A, ADORA2B, ADORA3, ADRB2, AGRP, AGT, ALOX5, ANGPT2, ANXA1, APLNR, APP, ARTN, ASGR2, AXL, BDNF, BMP2, BMP7, BTLA, C3, C5AR1, CADM1, CADM3, CCK, CCL1, CCL11, CCL19, CCL2, CCL22, CCL24, CCL25, CCL4, CCL5, CCN6, CCR1, CCR10, CCR2, CCR3, CCR4, CCR7, CCRL2, CD160, CD200, CD27, CD28, CD40, CD40LG, CD44, CD46, CD48, CD6, CD70, CD72, CD74, CD80, CDH1, CEACAM1, CER1, CGA, CMKLR1, CMKLR2, CNR2, COL11A1, COL11A2, COL12A1, COL13A1, COL14A1, COL15A1, COL16A1, COL18A1, COL19A1, COL1A1, COL1A2, COL20A1, COL22A1, COL24A1, COL26A1, COL27A1, COL28A1, COL2A1, COL3A1, COL4A1, COL4A2, COL4A3, COL4A4, COL4A5, COL4A6, COL5A1, COL5A2, COL5A3, COL6A1, COL6A2, COL6A3, COL6A6, COL7A1, COL8A1, COL8A2, COL9A1, COL9A2, COL9A3, COPA, CORT, CRH, CRHR2, CRLF2, CRTAM, CSF1, CSF1R, CSF2, CSPG4, CTLA4, CX3CR1, CXADR, CXCL10, CXCL12, CXCL13, CXCL17, CXCR3, CXCR6, DLK1, DLL1, DLL3, DLL4, DPP4, EDN2, EFNA1, EFNA2, EFNA3, EFNA4, EFNA5, EFNB2, EGFR, EPHA1, EPHA2, EPHA3, EPHA4, EPHA8, EPHB1, EPHB2, EPHB3, EPHB4, EPHB6, EPO, ERBB3, ESAM, F10, F11R, F2, FBN1, FFAR2, FGF1, FGF10, FGF17, FGF18, FGF2, FGF3, FGF4, FGF7, FGFR1, FGFR2, FGFR3, FGFR4, FLT1, FLT4, FN1, FPR2, FZD6, FZD7, FZD9, GAL, GALR2, GAST, GDF11, GDF9, GDNF, GHRH, GLRA2, GP1BA, GPHA2, GPR19, GPR25, GPR37, GPR37L1, GPR75, GRIN2A, GRIN2B, GRIN2D, GRN, GRP, GUCY2C, HCRT, HGF, ICAM1, ICAM2, ICAM4, IFNB1, IFNG, IFNK, IGF1, IGF2, IL13, IL15, IL16, IL1B, IL4, IL6, INHA, INSL3, JAG1, JAM2, JAM3, KDR, KLRG2, KNG1, L1CAM, LAIR1, LAMA3, LAMC1, LAMP1, LEFTY1, LGR4, LGR5, LRP5, LRP6, LTA, LTBR, MDK, MERTK, MET, MIF, MMP2, MST1, MSTN, NAMPT, NCAM1, NGF, NGFR, NMU, NOTCH1, NOTCH2, NOTCH3, NOTCH4, NPR1, NPR2, NPR3, NPS, NRG2, NRP1, NRP2, NRTN, NTF3, NTRK1, NTSR1, OMD, OXT, PDCD1, PDGFA, PDGFB, PDGFRA, PDGFRB, PECAM1, PF4, PLAUR, PLD2, PLXNB1, PLXNB2, PLXNC1, POMC, PPY, PROKR1, PROKR2, PROS1, PTHLH, PTN, PTPRC, PYY, QRFP, RLN1, RSPO1, RSPO2, RSPO3, RXFP3, SAA1, SCGB3A1, SELE, SELL, SELP, SEMA3E, SEMA4A, SEMA5A, SEMA7A, SIRPA, SPN, SPP1, SSTR1, SSTR4, TEK, TFF1, TFRC, TG, TGFB1, TGFB2, TGFB3, THBS1, THPO, THY1, TIMP1, TNC, TNF, TNFRSF11B, TNFRSF13B, TNFRSF13C, TNFRSF17, TNFRSF1A, TNFRSF1B, TNFRSF8, TNFSF10, TNFSF11, TNFSF12, TNFSF13, TNFSF14, TNFSF15, TNFSF18, TNFSF4, TRH, TSLP, TTR, TYRO3, UCN, VCAM1, VEGFA, VGF, VTN, VWF, WNT1, WNT2, WNT2B, WNT3, WNT5A, WNT7A, WNT7B, XCR1

Column: elife-68457-fig1-data2.xlsx-SNC_ligand-receptor_pairs-gene_b
Caption: ligand-receptor expression in the different cell types for every injury condition using CellPhoneDB repository (**Figure 1—source data 2**)  Significant ligand-receptor interactions (p-value < 0.05)
Genes (334): ACKR1, ACKR4, ADCYAP1R1, ADIPOQ, ADRB2, AGER, AGTR2, AIMP1, ALB, ALCAM, ALK, ALOX5AP, ANGPT1, ANGPT4, ANTXR1, APLN, APP, AREG, ARF1, ASGR1, AXL, BDKRB1, BDNF, BMP15, BMP2, BMP3, BMP4, BMP5, BMP6, BMP7, BMP8A, BMPR1A, BTC, C3AR1, CADM1, CADM4, CAMP, CCKAR, CCKBR, CCL11, CCL13, CCL17, CCL19, CCL2, CCL28, CCL4, CCL5, CCR1, CCR10, CCR2, CCR3, CCR4, CCR5, CCR8, CCR9, CD177, CD200R1, CD209, CD22, CD244, CD274, CD34, CD36, CD38, CD40LG, CD44, CD47, CD70, CD80, CD83, CD86, CELSR2, CELSR3, CKLF, CLCF1, CNR2, CNTF, COPA, CRHR2, CRIPTO, CSF1, CSF1R, CSF2, CX3CL1, CXCL12, CXCL16, CXCR3, CXCR4, CXCR5, DAG1, DDR1, DLK1, DLL3, DLL4, DPP4, EDNRA, EFNA3, EFNA4, EFNA5, EFNB1, EFNB2, EFNB3, EGF, ENHO, ENTPD1, EPGN, EPHA1, EPHA2, EPHA3, EPHA4, EPHA5, EPHA6, EPHA7, EPHA8, EPHB1, EPHB2, EPHB3, EPHB4, EPOR, ERBB3, ESAM, F11R, F2, FAM3B, FAM3C, FAS, FGF3, FGF7, FGF9, FGFR1, FGFR2, FGFR3, FGFR4, FGFRL1, FLT1, FLT4, FPR1, FPR2, FZD1, FZD10, FZD2, FZD3, FZD4, FZD5, FZD8, GAL, GALR1, GAS6, GDF10, GDF11, GDF3, GDNF, GHRHR, GLG1, GPR151, GPR35, GPRC5B, GPRC5D, GRIN2B, GRIN2C, GRN, GRPR, GUCA2B, HBEGF, HCRTR1, HCRTR2, HGF, HRH1, ICOS, IDE, IGF1R, IGF2R, IL10, IL13RA2, IL15, IL15RA, IL16, IL17C, IL17F, IL18, IL19, IL1A, IL1B, IL1RN, IL2, IL21, IL24, IL25, IL33, IL34, IL7, INHBA, INHBB, INSL3, INSL5, ITGAL, JAG1, JAG2, JAM3, KDR, KL, KLRG1, L1CAM, LDLR, LGR4, LGR6, LHCGR, LIF, LILRB4, LRP1, LTB, LTBR, MC1R, MC2R, MC5R, MIF, MPL, MRC1, MRC2, MST1R, MSTN, NAMPT, NCAM1, NGFR, NMUR1, NOTCH1, NOTCH2, NOTCH3, NOTCH4, NPPC, NPSR1, NPY1R, NPY2R, NPY5R, NTF3, NTRK1, NTRK2, NTRK3, NTS, OSM, OSTN, OXTR, P2RY6, PDCD1LG2, PDGFC, PDGFD, PDGFRA, PDGFRB, PGF, PLXNB3, PLXND1, PROK2, PROKR2, PSAP, PTGER4, PTH1R, PTN, PTPRK, PTPRR, PTPRS, PTPRZ1, QRFPR, RARRES2, RETN, RIPK1, ROR1, ROR2, RPS19, RSPO1, RSPO2, RSPO3, RXFP1, RXFP2, RYK, SCGB3A1, SELE, SELPLG, SEMA3A, SEMA3C, SEMA3F, SEMA4C, SEMA4D, SEMA4G, SEMA6D, SEMA7A, SIGLEC1, SIRPA, SLAMF1, SLC7A1, SMO, SORL1, SORT1, SPN, SST, SSTR1, SSTR4, TEK, TGFA, TGFB1, TGFBR3, TMEM219, TNF, TNFRSF11A, TNFRSF12A, TNFRSF14, TNFRSF17, TNFRSF18, TNFRSF1A, TNFRSF1B, TNFRSF25, TNFRSF4, TNFSF10, TNFSF11, TNFSF13, TNFSF13B, TNFSF8, TRHR, TYRO3, UCN2, VEGFA, VEGFB, VEGFC, VIPR1, VIPR2, VWF, WNT1, WNT11, WNT2, WNT3, WNT5A, WNT5B, WNT7A, XCL1, XPR1

Column: elife-68457-fig4-data1.xlsx-Unique_genes_Imoonglia-Unnamed_1
Caption: co-expression of both macrophage and SGC markers in the Imoonglia cluster (Figure 4C and **Figure 4—source data 1**)  Source files for scRNAseq analysis, flow cytometry additional experiments
Genes (847): ABCA1, ABCA9, ABCC3, ABHD12, ABHD15, ACP2, ACP5, ACSL4, ADA, ADAM19, ADAM33, ADAM9, ADAP2, ADAR, ADAT3, ADCY7, ADGRE1, ADRB1, ADRB2, AFTPH, AGO4, AGPS, AIF1, AKNA, ALDOC, ALG8, ALOX5, ALOX5AP, ALPK1, AMDHD2, ANAPC15, ANG, ANKS6, ANO8, AOAH, AP1B1, AP1G2, AP2A2, APBB1IP, APOBEC1, APOC2, APOE, AREL1, ARHGAP11A, ARHGAP17, ARHGAP18, ARHGAP19, ARHGAP22, ARHGAP25, ARHGAP30, ARHGAP4, ARHGAP45, ARHGAP9, ARHGDIB, ARHGEF6, ARID1A, ARID3A, ARID3B, ARL11, ARL4C, ARMC7, ARRB2, ARRDC1, ASAH1, ASGR2, ATP13A2, ATP2B1, ATP6V0A1, ATP6V0B, ATP6V0D2, ATXN1L, ATXN7, B3GALT4, B3GNT7, B3GNT8, B4GALNT1, B4GALT5, B4GALT6, BACH1, BANK1, BASP1, BATF, BATF2, BATF3, BID, BIN1, BIN2, BLNK, BLVRA, BLVRB, BMP2, BMP2K, BRSK2, BST2, BTK, BTNL2, C1GALT1, C1QA, C1QB, C1QC, C1QL1, C3AR1, C5AR1, C5AR2, CACNA1D, CACNA1F, CACNG4, CAMK1D, CARD6, CARD9, CASP1, CASP8, CASS4, CBL, CBLN3, CCDC69, CCDC88B, CCDC93, CCL24, CCL3, CCL8, CCR1, CCR5, CD14, CD163, CD200R1, CD22, CD300A, CD300LB, CD300LD, CD33, CD36, CD37, CD38, CD4, CD40, CD48, CD52, CD53, CD68, CD72, CD74, CD79B, CD84, CD86, CD8A, CD93, CD99, CDC42BPG, CDK19, CDS1, CEBPA, CELA1, CFP, CGAS, CHP2, CHST7, CIB2, CLCN5, CLEC10A, CLEC12A, CLEC4D, CLEC5A, CLEC6A, CLGN, CLN6, CLTA, CLTC, CMKLR1, CMTM4, CMTM7, CNDP2, CNOT6, CNR2, COA4, COL27A1, CORO1A, COTL1, COX6A2, CPA6, CREB3L3, CREG1, CRLF2, CRYBA4, CRYBB1, CSF1R, CSF2RA, CSF2RB, CSF3R, CTC1, CTSA, CTSB, CTSC, CTSD, CTSH, CTSS, CTSZ, CTTNBP2NL, CTU1, CX3CR1, CXCL16, CXCR3, CYBA, CYBB, CYP27A1, CYSLTR1, CYTH4, DAB2, DAGLB, DCK, DCLRE1C, DCXR, DDI2, DDX43, DDX60, DENND1C, DENND2D, DISC1, DMAC1, DNAJC13, DNASE1L3, DNASE2, DNMT1, DOCK10, DOCK11, DOCK2, DOCK8, DOK1, DOK2, DOK3, DPEP2, DPF3, DPPA3, DSE, DST, DTL, DUSP7, E2F3, EBI3, EEF2K, EEIG1, EHD4, EIF2AK2, ELF4, ENGASE, ENPP1, ENTPD1, EPOR, EPS15, EPSTI1, ESPL1, ETV3, ETV6, EVI2A, F13A1, FAM111A, FAM78A, FBXO10, FBXO45, FBXW4, FCER1G, FCGR1A, FCGR2B, FCGRT, FCHSD2, FCRL1, FCRLB, FERMT3, FES, FGD2, FGD3, FGD6, FGF11, FHIT, FKBP15, FLCN, FLI1, FMNL1, FNBP1, FNDC7, FNIP1, FOLR2, FOXD3, FOXRED2, FPR1, FRMD4B, FSCN2, FSD2, FYB1, GAB3, GABRR2, GALC, GALNT12, GALNT4, GAPT, GAS6, GCNT1, GDF3, GDF9, GDPD3, GINS1, GLIPR1, GMFG, GMIP, GNA12, GNA15, GNGT2, GNPDA1, GNS, GPR132, GPR143, GPR160, GPR183, GPR34, GPR65, GPR82, GPR84, GPT, GRAMD1B, GRHL1, GRK2, GRK3, GRN, GSG1, GUCA1A, GUSB, H1-4, H2BC11, HACD4, HAVCR2, HCK, HCLS1, HCST, HEATR5A, HECA, HES7, HEXA, HEXB, HFE, HINFP, HIVEP3, HK3, HMOX1, HMOX2, HOXD11, HPGD, HPGDS, HPN, HPS3, HS6ST1, HSD17B11, HVCN1, HYAL3, IDUA, IFNGR1, IGF1, IGSF6, IKZF1, IL10, IL10RA, IL10RB, IL16, IL21R, IL4R, IL6R, INPP5D, IQGAP2, IRAG2, IRF5, IRF8, ITGA4, ITGAL, ITGAM, ITGB2, ITGB5, ITGB8, ITPRIPL1, ITSN1, KANSL1, KCNG2, KCNJ10, KCNK13, KCNK6, KCTD12, KCTD21, KDF1, KDM2B, KDM4A, KDM7A, KIF21B, KLHL6, KMO, LACC1, LAIR1, LAPTM5, LAT2, LBX2, LCP1, LCP2, LGMN, LILRA5, LILRB4, LIMD2, LIPA, LIPC, LIPH, LMLN, LNPEP, LPCAT2, LPIN2, LPXN, LRATD2, LRCH4, LRP2, LRRC25, LRRC4, LRRC4B, LST1, LTC4S, LY6D, LY6E, LY86, LY9, LY96, LYL1, LYN, LYVE1, MADD, MAF, MAFB, MAML1, MAN1C1, MAN2A1, MAN2B1, MANBA, MAP3K5, MAP3K8, MAPKAPK2, MAPKAPK3, MARCKS, MARCKSL1, MAST3, MATK, MCTP1, MCUB, MERTK, MFSD1, MGAT4A, MID1, MILR1, MITF, MKNK1, MLXIP, MNDA, MOB3C, MOGS, MORC3, MPEG1, MPP1, MRC1, MROH1, MS4A14, MS4A4A, MS4A7, MSH5, MSR1, MTHFR, MTMR10, MTMR12, MTR, MTSS1, MX1, MYL2, MYO16, MYO1F, MYO1G, MYO5A, MYO7A, N4BP1, N4BP2L1, NANOS1, NCAPH, NCF1, NCF2, NCF4, NCKAP1L, NCKAP5, NECTIN4, NEURL3, NFAM1, NFATC2, NFXL1, NHLRC3, NINJ1, NLRC4, NLRP3, NME4, NMRAL1, NPAS3, NPC2, NPL, NRG2, NRROS, NSUN3, NTPCR, NUAK1, NUP155, OAS2, OAZ3, OCRL, OGFRL1, OLR1, OPHN1, OSBPL11, OTOF, OTULINL, P2RX4, P2RX7, P2RY12, P2RY13, P2RY6, PACC1, PAG1, PAK1, PALB2, PAOX, PARD6B, PARVG, PCDH10, PCDH8, PCTP, PDCD2L, PDE3B, PF4, PFKFB4, PGAP6, PHYHD1, PICALM, PID1, PIDD1, PIGB, PIGN, PIGZ, PIK3AP1, PIK3CD, PIK3CG, PIK3R5, PIK3R6, PIP4K2A, PISD, PKD2L2, PLA2G15, PLA2G2D, PLA2G7, PLAGL2, PLCL2, PLD4, PLEKHG5, PLEKHO1, PLP1, PLS1, PLXNB2, PMEPA1, PNPLA1, PNPLA7, POLN, POLR3G, PON3, POU2F2, POU3F1, POU3F2, POU5F2, PPBP, PPFIA4, PPP1R14D, PPP1R21, PPP1R3B, PPP6R1, PREX1, PRIMPOL, PRKCB, PROM2, PRUNE2, PSD3, PSTPIP1, PSTPIP2, PTAFR, PTGS1, PTK2B, PTPN18, PTPN6, PTPN7, PTPRC, PTPRJ, PTPRO, PTPRT, PYCARD, PYHIN1, PYROXD2, QKI, RAB11FIP5, RAB31, RAB3IL1, RAB8B, RAC2, RAC3, RAP2C, RAPH1, RAPSN, RASA4, RASAL3, RASGEF1B, RASGRP1, RASGRP4, RASSF2, RASSF4, RASSF5, RB1, RBBP8, RBM47, RBPJ, RELT, RENBP, RFTN1, RGS10, RGS14, RGS18, RGS19, RHOBTB1, RHOG, RHOH, RIN2, RINL, RNASE4, RNASEL, RNF130, RNF145, RNF150, RNF169, RNF19B, RNF213, RNF38, RNFT2, RNPEP, RPS6KA1, RREB1, RTP4, RUNX1, RUNX3, SACK1G, SAP30, SAPCD1, SASH3, SASS6, SBF2, SCAMP2, SCD, SCD5, SCG3, SCIMP, SELENOP, SELPLG, SEMA4A, SEMA4D, SENP8, SERAC1, SERINC3, SERPINB8, SETDB1, SETDB2, SFT2D1, SFT2D2, SGPL1, SH2B3, SH3BGRL3, SH3BP1, SH3BP2, SH3TC1, SIGLEC1, SIRPA, SIRT1, SKAP2, SKP2, SLA, SLAMF6, SLAMF9, SLC11A1, SLC12A6, SLC13A2, SLC13A3, SLC14A1, SLC15A2, SLC15A3, SLC16A10, SLC16A6, SLC16A7, SLC17A9, SLC18A2, SLC25A45, SLC26A11, SLC28A2, SLC29A3, SLC37A2, SLC38A12, SLC38A7, SLC39A12, SLC40A1, SLC43A2, SLC45A4, SLC46A1, SLC46A3, SLC4A4, SLC66A1, SLC67A2, SLC7A13, SLC7A7, SLC7A8, SLC9A9, SLCO2B1, SLX4IP, SMAGP, SMAP2, SMCR8, SMIM24, SMPDL3B, SNX2, SNX20, SNX30, SNX5, SNX8, SP110, SP140, SPI1, SPIC, SRGAP2, SSH2, ST6GALNAC4, ST8SIA4, STAB1, STAP1, STARD8, STARD9, STING1, STK17B, STXBP2, SULT1A1, SUSD1, SUSD3, SYCE2, SYK, SYNJ1, SYT11, TAB2, TAFA5, TAGAP, TAL1, TANC2, TBC1D14, TBC1D22A, TBC1D24, TBC1D4, TBC1D9, TBK1, TBXAS1, TENT5A, TEP1, TFEC, TGFB1, TGFBR1, TGFBRAP1, TGM1, THADA, THEMIS2, TICAM2, TIFA, TIFAB, TIMD4, TIPE2, TLR1, TLR2, TLR4, TLR6, TLR7, TM4SF5, TM6SF1, TMCC1, TMCC3, TMEM106A, TMEM141, TMEM150B, TMEM170A, TMEM170B, TMEM171, TMEM221, TMEM229B, TMEM278, TMEM37, TMEM86A, TMSB4X, TNFAIP8, TNFRSF11A, TNFRSF13B, TNFRSF17, TNFRSF1B, TNFSF14, TNNI2, TNS3, TNS4, TOR4A, TRAF3IP3, TREM2, TRIM14, TRIM41, TRIM5, TRIM65, TRPM2, TRPV4, TSLP, TSPAN32, TTYH3, TUFT1, TYK2, TYMP, TYROBP, UBIAD1, UCP2, UGCG, ULK2, UNC93B1, UTP14C, VAV1, VAV3, VCAM1, WAS, WDFY3, WDFY4, WDR26, WDR81, WWP1, ZBTB39, ZBTB5, ZC3H12D, ZMYM3, ZMYND15, ZNFX1, ZSCAN18, ZSWIM6
